Paper: PMC12351839
Source: Rummagene, which extracts columns of genes from supplementary tables. Genes are given as human symbols even where the study used another organism, and not in the table's order.

Column: 40170_2025_Article_406.nxml-Table_1-Antibody
Genes (7): ALYREF, DNMT1, NOP2, NSUN2, NSUN5, PHGDH, YBX1
